Paper: PMC10039532 (part 4 of 4)
Gene lists read by software from the paper's tables and supplementary files (Rummagene). Names were converted to human gene symbols, whatever the organism studied; row order is not kept.

Column: 13148_2023_1462_MOESM3_ESM.xlsx-B_DNAm_on_Gene-Unnamed_9; 13148_2023_1462_MOESM3_ESM.xlsx-B_DNAm_on_Gene-Unnamed_23
Caption: EWAS between UC at diagnosis (n = 211) and controls (n = 85) revealed **3**  Additional file 3. List of UC-specific immune cells DNA methylation signatures and pathways
Genes (533): SATB1, DAPP1, PTPN1, PARP16, VAMP5, ZDHHC14, ANKRD6, SCYL3, FGD4, OLA1, IFFO1, CCDC47, DENND3, TMEM127, NAPSA, PITPNC1, USP53, LARGE1, SV2C, MAEA, MAP3K9, MRPS27, SLC35D1, ST6GALNAC4, ZNRF1, UBE2K, PARP11, ABI2, MBD6, STARD3, NSMCE2, HECTD4, SCARB2, ARHGEF19, LPAR5, RAB11FIP2, ELMO1, AHCYL2, IQCN, FAM13C, TSLIG3B, DNTT, C1orf198, EAF2, CAMK2D, RASA2, MIB2, C5orf63, TRAF7, GARRE1, NDEL1, RSBN1L, TNFRSF1B, LAX1, FRY, SEL1L, METTL14, MIDEAS, CRIM1, HPCAL1, ST6GALNAC3, CCDC112, CCDC18, KCNK2, WDR1, PRKCH, CNNM2, SNX5, CD200, CERK, TAP1, HBP1, DGKQ, SLC25A34, GRB7, ATP10A, PBX3, TXLNB, NKD1, MEOX1, CDC16, POMT2, INPP5F, CCDC57, SNX25, TNFAIP3, ACSL5, ETFB, SIK3, SLC68A1, CIAO2A, RAB8B, PSMB8, KIF13A, KHDC4, FAM174B, ERI3, WWOX, THSD7B, MAPK8IP3, PEAK1, MS4A6A, EPC1, U2SURP, CD3G, PHGDH, UBASH3A, INO80, MYOM3, TGFB1, STXBP6, FGD3, TGFBR3, CEBPB, GPR35, KIAA1549, PRDM10, CADM1, CPED1, TMEM86B, MUTYH, MOSMO, MYLK, TMC8, YIPF2, TG, PRRC2C, SNX18, CHURC1, MSH3, PSD4, VCAM1, GNPDA1, SATB2, ZNF512, ALDH4A1, MTMR6, SETD3, NEURL1B, RMI2, SLC35H1, TMEM243, PRICKLE1, ANKH, MTSS1, AFF3, DENND4A, SNX30, MICAL3, ARHGEF37, NCK2, METRNL, TNIK, RNLS, ITPR2, TPO, ABCB9, SPHK2, EEF2KMT, KLHL29, TBC1D22A, ESM1, TMEM219, HDAC10, FAM53B, WDR5, CDK14, SET, ZNF778, PCED1B, NHLRC2, INPP1, PLCG1, AKNA, CIAO2B, DUSP16, CPT1A, CLMB, TRAF3IP3, USP7, LAT, SLIT3, TTF2, SERPINB6, RPH3AL, CCDC50, TRIM8, DTX1, EMSY, MED25, PRKD1, PTPN22, ZNF407, STK35, TXNRD2, PRPF6, FMN1, TAF2, ZFPM1, DNMT3A, AQP1, ABCA8, TCF7, PDE4D, CEP250, HLA-DRA, RTN4, SOCS5, EXOC4, KHDRBS3, MAP2K5, DTNB, PPP1R37, CTSS, ETS1, PRIM2, SNX3, ZNF202, SLC23A1, CLNS1A, KATNAL1, ZFAND3, GRIK4, CD302, SCAF8, RASSF5, PITX2, COL6A3, AFG2A, CTNNBL1, DOK1, CD3D, BCL11B, HLA-F, CD160, DAPK1, HDAC9, KRT20, PLK3, EXT2, HLX, COQ8B, CYLD, CEP63, PKP3, NEDD9, B3GNT2, SLC25A26, NLRC5, GUF1, ARHGAP18, SLFN5, INTS6, ARNT2, NT5DC1, FAM78A, DGKD, KCNJ16, CD47, EBF1, ST6GAL1, TNFRSF1A, C1QTNF7, PSAP, TYRO3, CNST, ITFG1, ZFHX3, ATP2B1, ARFGEF1, EXOC2, NRGN, ATOH8, RUNX1, TNFSF14, ANAPC10, DYNLT5, CHD1L, ASTE1, GATA3, TTC39C, MLLT3, PRKCA, IQSEC1, GPR65, SMARCA4, EYS, KLHL22, TM9SF3, PPP4R1, RNF121, CHIC2, ACTG2, H6PD, ATF6, PINX1, CTLA4, POFUT3, CRB1, MINDY3, PUS10, PTPRJ, RBPJ, STX8, MAN1B1, IRF1, ANO6, WAC, ATIC, GLB1L2, NEK11, P2RY12, GAB1, BABAM2, FYN, VPS13D, HECA, LYST, AMZ1, ATXN7L1, ZFPM2, AMN1, LCK, CFDP1, FANCC, H4C6, ABCC3, ANLN, RFX8, EHD4, GPHN, STX18, TBK1, CMAS, ITPKB, NRXN1, F10, LRMDA, LMF1, SLC16A10, BTBD9, SKAP1, CLPTM1L, USP20, FGGY, MBOAT1, TMEM50B, PPFIBP2, UBD, PHLPP1, RASGRP1, TLR5, INPP4A, RNF43, ASIC1, FEZ2, WNK1, GNGT2, NSD1, SPOPL, LTBR, GINS1, ADK, EDC3, CDYL, KIRREL3, RABGAP1L, FAM151B, ZNF721, GRAP2, KLHL6, DOP1B, PLCB1, IL40, ZNF140, RAD51B, HIVEP3, EXT1, RASSF8, CHD7, AMPH, CBX7, ENTREP1, BAIAP2L1, CDK13, CABYR, BLNK, PLB1, FAM219A, TERT, RABEP2, ZFP36, SLCO3A1, EVX1, UCP3, PACS1, CALD1, PTPN4, SLC28A3, CUEDC1, DDX31, UPB1, CCR9, ADORA2A, FBXO32, FBLN7, TNIP1, LYRM7, PPP6C, TXNDC11, SSU72, TCF4, PI4KB, KDM6A, CASD1, SCNN1D, PCNT, LIMD1, MAST2, RAD18, UBE3D, ART4, TRAK2, PARP10, CLSTN1, C21orf91, CCDC149, DGCR8, IL32, CD247, CACHD1, SMAD6, EEIG1, CDK6, SLA2, CCDC88C, ADGRD1, PRUNE2, TRAPPC10, NOD2, FARP1, ARHGAP30, B2M, FRMD4A, IFT140, UCHL5, EIPR1, TAB2, STX7, RERE, CPEB4, CYTH1, MAP4K4, NEU1, SORT1, PPP1R18, CAMK2G, CDKAL1, SDHAF3, DST, GMDS, PTP4A2, TIGIT, ANK3, CLEC4A, CD6, HIPK1, MAP2K2, GNRH1, PDGFRA, ST3GAL2, XPO6, NSMAF, TRIM4, PTK2, FUBP1, TIMMDC1, ATXN1, SESN1, AMDHD2, BCL2, GSAP, CD3E, ROR1, LAMC2, SPOCK2, JARID2, GCHFR, RAB5C, MAPK3, RAF1, MAP3K5, STAG3, ATP13A1, DGKG, PUM2, LRRC2, RCCD1, AGAP1, LPIN1, ASXL1, EVL, EHD1, ITPR1, EXTL3, LAPTM4A, ARHGEF16, UVRAG, DIP2C, RORA, CD7, TTN, XYLT1, SP140L, ZKSCAN8, TXK, EHMT2, CDC42SE2, IGF2BP2, PIK3CD, BCAS3, UBE4B, PFDN1, TMEM126B, APOLD1, CEP170, SPATA13, SPIDR, DNAJC18, ATXN7, TRAF5, HLA-B, LANCL2

Column: 13148_2023_1462_MOESM3_ESM.xlsx-B_DNAm_on_Gene-Unnamed_10; 13148_2023_1462_MOESM3_ESM.xlsx-B_DNAm_on_Gene-Unnamed_13; 13148_2023_1462_MOESM3_ESM.xlsx-B_DNAm_on_Gene-Unnamed_22
Caption: EWAS between UC at diagnosis (n = 211) and controls (n = 85) revealed **3**  Additional file 3. List of UC-specific immune cells DNA methylation signatures and pathways
Genes (531): SLC68A1, SOCS5, YIPF2, IQCN, SEL1L, CEP250, CLMB, PRPF6, ALDH4A1, CYTH1, USP7, ACSL5, RASSF8, DOP1B, EXTL3, KIF13A, PRKD1, AMDHD2, ITFG1, SATB1, TG, STAG3, GUF1, ABCA8, ZNF721, SV2C, FRY, PUS10, MAP3K9, SERPINB6, PTK2, TYRO3, PITX2, FGD4, PFDN1, IFFO1, U2SURP, NEU1, SLC35D1, DAPP1, CPEB4, CLNS1A, CD3E, AGAP1, KATNAL1, NSMCE2, SCNN1D, SNX5, INPP1, EXT1, LRMDA, H6PD, EXT2, CD3D, CADM1, UBASH3A, PEAK1, INPP4A, SCAF8, STX7, ZFP36, ENTREP1, CHURC1, RBPJ, ARHGAP18, PPP1R18, EXOC2, DDX31, DENND3, AMPH, SLA2, FGGY, LRRC2, IL32, CCDC149, SPHK2, ADORA2A, SDHAF3, RASGRP1, SLC25A34, GPR35, DAPK1, ACTG2, ATP13A1, PLCB1, CACHD1, ST6GALNAC4, F10, ANKRD6, ATIC, HIPK1, RNF121, CCDC18, SORT1, BCL2, SLC35H1, SATB2, TLR5, HPCAL1, IL40, SP140L, KCNK2, RTN4, TGFB1, TRAF7, MIDEAS, CFDP1, FBXO32, LCK, RFX8, AQP1, PLCG1, KLHL22, PKP3, RNLS, ESM1, PRKCA, AMZ1, CIAO2B, NT5DC1, PI4KB, ASTE1, SCARB2, NSMAF, GCHFR, THSD7B, TCF4, STXBP6, TXNRD2, ASIC1, PPP1R37, WNK1, EHD4, FARP1, TRIM4, ZNF140, WAC, TAB2, UBE4B, TTC39C, FGD3, INO80, EXOC4, RCCD1, FAM174B, MYLK, SPATA13, ANLN, HECTD4, SMARCA4, B2M, CAMK2G, HECA, EVL, PHLPP1, BABAM2, FAM78A, STARD3, TNFSF14, SLC28A3, ABCC3, SLC16A10, FAM151B, SSU72, UCP3, CTLA4, VAMP5, CDK14, STK35, NCK2, NLRC5, PINX1, VPS13D, BTBD9, MUTYH, PSMB8, CLSTN1, GRIK4, C5orf63, PRRC2C, STX8, NDEL1, ZNRF1, TAP1, MAP2K2, POMT2, POFUT3, RAB11FIP2, JARID2, CDKAL1, ITPKB, CCDC112, LPAR5, CAMK2D, RASA2, HDAC10, SLCO3A1, ZKSCAN8, GLB1L2, TRAF3IP3, DNAJC18, SKAP1, MICAL3, PBX3, TRAF5, EIPR1, RUNX1, XYLT1, TGFBR3, EHD1, MRPS27, RERE, LARGE1, DTNB, TMEM50B, HLX, MOSMO, CD6, ADGRD1, PARP10, MYOM3, CASD1, ETFB, DUSP16, ZNF202, NSD1, TSLIG3B, MED25, TNIK, GNPDA1, CRB1, PACS1, DYNLT5, EYS, HLA-F, IQSEC1, FBLN7, NRXN1, PSAP, PLB1, PARP11, ANO6, GATA3, AHCYL2, AFG2A, CD200, DTX1, EPC1, TNFRSF1A, WDR1, ZFHX3, EVX1, CCDC57, MAPK3, FAM13C, MS4A6A, APOLD1, ITPR2, MAP4K4, MAST2, CDC42SE2, TRIM8, KIRREL3, C1QTNF7, SPOCK2, MAEA, PRDM10, FAM53B, LTBR, LPIN1, TMEM86B, MAPK8IP3, ARHGAP30, GNRH1, RAF1, ATP2B1, AKNA, EAF2, KLHL6, PPFIBP2, SESN1, CTNNBL1, METTL14, ARHGEF37, CD247, DST, CUEDC1, ASXL1, TBC1D22A, ATOH8, CRIM1, CPED1, PITPNC1, COL6A3, CDK13, ELMO1, LYRM7, SETD3, PPP4R1, LANCL2, SIK3, FRMD4A, C1orf198, CYLD, PRIM2, DGKD, MAP3K5, PDE4D, HIVEP3, TM9SF3, LYST, KHDRBS3, GNGT2, UBE2K, GAB1, CD47, PCED1B, CERK, ABI2, TMEM127, RSBN1L, GPR65, B3GNT2, WDR5, FYN, RABEP2, BAIAP2L1, ATXN7, CNST, DGCR8, SNX30, DNMT3A, RAD18, ERI3, AMN1, GRAP2, USP20, PPP6C, ATF6, GMDS, ETS1, ANK3, OLA1, ANAPC10, METRNL, NAPSA, MAN1B1, EDC3, SNX25, TMC8, GPHN, CD3G, CEP63, KIAA1549, MINDY3, RAB8B, CD302, NEDD9, CIAO2A, ZNF407, ZNF778, GSAP, ARHGEF19, LAPTM4A, SPIDR, ITPR1, INTS6, PSD4, WWOX, SLC25A26, RAD51B, EEF2KMT, MIB2, TTF2, PRUNE2, PCNT, VCAM1, CPT1A, DOK1, IGF2BP2, PTPN1, KRT20, ZDHHC14, PDGFRA, KCNJ16, UCHL5, ST3GAL2, CHD1L, RPH3AL, TMEM219, MTMR6, TXLNB, RAB5C, IFT140, AFF3, FMN1, CHIC2, MEOX1, UBE3D, ATXN7L1, BLNK, TBK1, SLC23A1, SNX3, FEZ2, ARNT2, CMAS, NEK11, KDM6A, TTN, BCL11B, CCDC50, KLHL29, EBF1, TNFRSF1B, ATP10A, TNFAIP3, CDK6, HLA-B, PTPN4, TNIP1, EMSY, TXNDC11, TMEM243, PARP16, C21orf91, GINS1, HDAC9, CCR9, ZNF512, NOD2, FAM219A, TXK, COQ8B, ST6GAL1, TMEM126B, P2RY12, PHGDH, PRICKLE1, DENND4A, MBD6, LAX1, PTPN22, SET, UBD, NRGN, TRAK2, CHD7, STX18, ZFAND3, UVRAG, EHMT2, XPO6, RNF43, HBP1, ATXN1, TAF2, KHDC4, GARRE1, GRB7, PIK3CD, CTSS, SPOPL, ST6GALNAC3, SNX18, CCDC88C, TERT, LIMD1, PRKCH, CBX7, CDYL, CCDC47, RORA, CEBPB, NEURL1B, CEP170, ANKH, ZFPM1, LAT, TRAPPC10, CNNM2, TCF7, FUBP1, CDC16, EEIG1, MBOAT1, DGKQ, CD160, MSH3, INPP5F, DNTT, CD7, USP53, LAMC2, MLLT3, ABCB9, ART4, DGKG, MAP2K5, SMAD6, SLIT3, ZFPM2, ROR1, MTSS1, PUM2, NKD1, SCYL3, ARHGEF16, IRF1, SLFN5, UPB1, BCAS3, RMI2, PLK3, LMF1, RABGAP1L, ADK, CABYR, CALD1, PTPRJ, DIP2C, PTP4A2, TPO, CLEC4A, TIMMDC1, HLA-DRA, CLPTM1L, NHLRC2, ARFGEF1, FANCC, TIGIT

Column: 13148_2023_1462_MOESM3_ESM.xlsx-C_Gene_on_UC-Unnamed_7
Caption: EWAS between UC at diagnosis (n = 211) and controls (n = 85) revealed **3**  Additional file 3. List of UC-specific immune cells DNA methylation signatures and pathways
Genes (438): ZFHX3, ARHGAP30, RABEP2, DUSP16, PARP16, ATF6, MAN1B1, AMN1, MBOAT1, SEL1L, CLNS1A, CIAO2A, ZNRF1, GARRE1, LAMC2, PLK3, EDC3, SPOPL, GRAP2, ARHGAP18, CD3E, BCAS3, NAPSA, ANK3, MOSMO, BABAM2, VCAM1, POFUT3, HIVEP3, KLHL29, KLHL6, PTPN1, EPC1, CYTH1, ARHGEF37, FAM219A, MYLK, TAB2, MAEA, SERPINB6, STAG3, HIPK1, DENND3, PKP3, LARGE1, SLC25A26, GNRH1, PRUNE2, P2RY12, SNX3, RNLS, CD3G, NSMCE2, TNIK, TRAF7, DTNB, RAD51B, SPIDR, IL40, TRAK2, ANLN, LAX1, MSH3, DIP2C, YIPF2, MBD6, GAB1, CBX7, MS4A6A, BLNK, CLMB, APOLD1, CIAO2B, PRIM2, CDC42SE2, TCF7, RFX8, STARD3, RASA2, CEP250, DAPK1, LCK, CRIM1, PRICKLE1, GPR35, ANKH, TM9SF3, ESM1, RNF43, BTBD9, RAB5C, SLC35D1, HECA, CCDC18, RASGRP1, AGAP1, FAM174B, FGGY, ZDHHC14, ATP2B1, UBD, TPO, SLC23A1, CPEB4, KHDC4, NOD2, ZFAND3, LPAR5, ENTREP1, DYNLT5, SATB1, HLA-F, PPP1R37, INPP1, MAP2K2, CERK, PPP1R18, ELMO1, SATB2, WNK1, CEP63, GMDS, DNMT3A, LYRM7, TMC8, DNAJC18, SKAP1, ASTE1, PHGDH, FGD3, DAPP1, TMEM86B, ADORA2A, ZNF407, SDHAF3, LYST, H4C6, PHLPP1, ARNT2, ASXL1, FAM151B, RPH3AL, STXBP6, CD6, HDAC10, RAB8B, NRXN1, CFDP1, PRKD1, SMAD6, INTS6, PPFIBP2, FBXO32, BCL2, CYLD, ATXN7L1, UCHL5, RTN4, PRKCH, FUBP1, GUF1, SNX5, ERI3, TSLIG3B, C1orf198, VAMP5, SLC25A34, UBE4B, TXNDC11, RSBN1L, TIGIT, OLA1, TXK, ADK, AMPH, TTN, COQ8B, TNIP1, LANCL2, PTK2, TRAF3IP3, ITPR2, MRPS27, FAM53B, TIMMDC1, MAPK8IP3, PDGFRA, ITPR1, BCL11B, IQSEC1, TYRO3, USP7, XPO6, CD7, CCDC47, SET, EEIG1, PLCB1, TNFSF14, DGKD, SLCO3A1, RASSF5, CAMK2G, METTL14, IQCN, PTP4A2, TAF2, DNTT, U2SURP, AKNA, CD200, PCNT, SPOCK2, STK35, SPHK2, KATNAL1, ATXN1, DGKQ, MAP3K9, SLC16A10, BAIAP2L1, FGD4, MEOX1, PRPF6, RUNX1, PCED1B, CDYL, JARID2, MAPK3, MLLT3, NEURL1B, IGF2BP2, AFF3, TBC1D22A, MAP3K5, PLCG1, FAM78A, EXT1, PIK3CD, ZNF202, PPP6C, SLA2, MAST2, RAF1, GPR65, FARP1, CAMK2D, TXLNB, ST6GAL1, LAT, PI4KB, SLC68A1, CDK13, ARFGEF1, KIF13A, NLRC5, GRB7, WDR1, SNX30, PSMB8, UPB1, AHCYL2, INO80, DGCR8, PRRC2C, EXOC2, ATP13A1, PUS10, HPCAL1, RASSF8, LMF1, HLX, EXOC4, FAM13C, CLEC4A, NT5DC1, HLA-DRA, CHD7, ZNF778, ARHGEF16, TRAPPC10, ACSL5, PTPN22, ANKRD6, EAF2, PDE4D, MIDEAS, ALDH4A1, ZFPM2, RORA, B3GNT2, CDK14, FRY, CTNNBL1, CD47, SCAF8, WAC, NCK2, TTC39C, CRB1, SNX18, FEZ2, TGFB1, MAP4K4, CD160, IRF1, CTSS, AMZ1, KDM6A, MIB2, SP140L, USP53, ETS1, TRIM4, EBF1, TBK1, TCF4, CD302, ATP10A, MTSS1, EVX1, FRMD4A, CALD1, KHDRBS3, SMARCA4, ST6GALNAC3, AMDHD2, CCDC50, CCDC112, DGKG, FANCC, TMEM219, GSAP, IL32, ROR1, ITPKB, ATIC, CCDC57, SLC28A3, C21orf91, TTF2, VPS13D, SLFN5, SNX25, COL6A3, CLSTN1, ST6GALNAC4, TLR5, UBASH3A, UBE2K, SESN1, KLHL22, ZKSCAN8, TMEM243, CD3D, TMEM127, CHD1L, SORT1, ZNF512, ABI2, CABYR, FMN1, GPHN, NEU1, ABCA8, KRT20, CACHD1, GNGT2, LTBR, PARP10, CEBPB, CTLA4, CDKAL1, WDR5, NEDD9, RNF121, CASD1, SCARB2, MICAL3, CUEDC1, NDEL1, PLB1, GRIK4, FBLN7, TRAF5, TG, ITFG1, IFT140, CEP170, SSU72, EYS, STX8, UCP3, HBP1, SCNN1D, USP20, FYN, HECTD4, CMAS, CDK6, TAP1, LPIN1, RERE, TNFAIP3, LAPTM4A, PUM2, CNNM2, TNFRSF1B, EXTL3, XYLT1, SETD3, CD247, ST3GAL2, DOP1B, ASIC1, METRNL, AQP1, PACS1, EVL, GATA3, CPT1A, GLB1L2, IFFO1, ABCC3, CCR9, PITPNC1, POMT2, STX7, DTX1, ETFB, CADM1, ARHGEF19, MAP2K5, SCYL3, CNST, INPP4A, TRIM8, RAB11FIP2

Column: 13148_2023_1462_MOESM3_ESM.xlsx-F_DisGeNET_-_Gene-Disease_Sum-Gene; 13148_2023_1462_MOESM3_ESM.xlsx-F_DisGeNET_-_Gene-Disease_Sum-Unnamed_3; 13148_2023_1462_MOESM3_ESM.xlsx-G_DisGeNET_-_Gene-Disease_Evi-Gene; 13148_2023_1462_MOESM3_ESM.xlsx-G_DisGeNET_-_Gene-Disease_Evi-Unnamed_3
Caption: EWAS between UC at diagnosis (n = 211) and controls (n = 85) revealed **3**  Additional file 3. List of UC-specific immune cells DNA methylation signatures and pathways
Genes (53): TAP1, GATA3, CLEC4A, NEU1, GPR65, NOD2, DNMT3A, CPEB4, ATF6, CD6, CYTH1, CTLA4, TNFAIP3, CD160, LAMC2, HLA-DRA, PIK3CD, MSH3, TRAF5, TCF7, TNFRSF1B, GPR35, BCL2, DAPK1, GRAP2, TNIP1, PUS10, IRF1, HIPK1, KRT20, CD47, UBASH3A, CRB1, NEDD9, DUSP16, TGFB1, TCF4, ADORA2A, WNK1, MAP2K2, MAPK3, VCAM1, TG, TLR5, PTPN22, LANCL2, ELMO1, CCR9, ETS1, AMZ1, SLC23A1, PLB1, CDKAL1

Column: 13148_2023_1462_MOESM8_ESM.xlsx-EstimatedEPIFibIC_mild_mode_sev-Unnamed_9
Caption: Additional file 8. List of UC-specific fibroblast DNA methylation signatures at diagnosis associated with disease severity defined by PUCAI
Genes (8): PLCH1, DENND1A, NCOR2, PTPRN2, SLC8B1, MEGF11, SLC39A9, VIT

Column: 13148_2023_1462_MOESM5_ESM.xlsx-A_DNAm_on_disease_course-Unnamed_9
Caption: 73 individuals found 668 CpG sites differentially methylated within the immune compartment (FDR < 0.0**5**)  Additional file 5. List of DNA methylation signatures and pathways associated in the rectal mucosa of patients with UC post-treatment
Genes (364): RPTOR, ARHGAP26, ZNF74, TRIM34, TNKS, GRK3, FAM81A, TRIM26, MAP3K7CL, SIPA1L3, PKIG, SRPK2, FSD2, PHACTR4, ARHGAP27, CLIP1, NIBAN3, DDR1, FCER2, PDIA5, HEXIM1, PITPNM2, MTURN, CD81, LDB1, SOX13, MYO5A, AHI1, ST18, TMEM63B, CUEDC1, MBD2, INPP5A, CCDC85C, CRHR2, TECPR1, DAPK2, EFR3B, KCNN3, PITPNC1, KLF12, NOXA1, NSMCE1, ANK1, PTCRA, RERE, EFTUD2, SHMT2, HTT, TNS3, TCL1A, PGM1, WDR25, SEMA5B, ZNF721, KCNQ4, OAS2, CARD11, MGMT, TOM1, ODAD4, ZMIZ1, SFSWAP, CPT1A, LY86, DNTT, MICAL3, PKD1L1, LEKR1, ATXN10, KCNMB3, GXYLT2, EIPR1, HBP1, NXN, LASP1, PIEZO1, TG, GALNS, RASD1, BFSP2, MX1, TRAPPC12, RAB30, GSDME, DMRTB1, VOPP1, ADAM17, NAV2, GAB1, CLINT1, FLT3, MTHFD1L, GSK3B, PAQR7, RNF41, ACVR1, MVB12B, ST3GAL2, LIMK1, ITPKB, BICD1, ABCA1, ALOX5AP, LPP, UNC13D, ZNF691, MAP4K2, FGD2, ATF7, UBASH3B, RIMS3, CD79B, FHAD1, LRRC31, OGG1, BCAS4, FRMD5, TBCD, ZP1, FRMD4A, CRTC1, SYNJ2, PARP1, PPP2R5C, LAMA3, ZCCHC24, KIF24, CTPS1, CGNL1, EXOC2, CMTM8, ZHX2, SPTBN1, ATP6V0A1, CDKAL1, TRAF4, SMARCA4, PRDM11, ZNF292, CTNNBL1, BBC3, CCDC12, SYNE3, KIF13B, TLE1, ATP2C1, SIT1, BCDIN3D, PPFIBP1, USP49, FLNB, IVD, HIPK2, ALDH3A2, PRDM15, ALPL, AKNA, CD180, GNAO1, CFAP299, ABL1, PACS1, C1orf21, ANAPC10, ZNF608, COA1, LOC728743, PRKCE, MPRIP, NRXN2, CARS2, FLT1, KLC1, RAB11FIP5, SMPD4, MAP2K5, MGAT5, ERAP2, BANP, VPREB3, HLA-DOB, BSN, SORD, MACROD2, ARL3, GNG7, RAB11FIP1, SUPT3H, TBC1D22A, TGFB1I1, SMTNL2, NSF, CNR1, IFT81, FBXO32, CORO2B, RBMS3, GIGYF1, LDLRAD4, GRAP2, BLK, QRSL1, RNASEH2B, CPM, CMTM7, NDEL1, NCBP2, LILRB4, NFKB1, KLF7, NADSYN1, WNT7A, SMAD1, MYO1B, IMPG1, MYBPC1, LPIN1, PIK3AP1, MAP4, CYRIA, DPYSL2, CCDC88C, SLC36A2, DDX60L, LIPF, RPRD1A, SPECC1, RGS6, BFAR, CCDC146, TMED7-TICAM2, MAD1L1, RNF144A, BRF1, GUK1, HDAC4, ITGB3, PLCH1, POLD2, DTNB, TCF7L2, CD19, SPMIP7, BNIP5, PPP3CC, CCND3, MTSS1, FAM107B, ALOX5, CYB561A3, ACTN1, ACSL6, MAPK1, RAPGEF1, CPED1, RHBDD1, TTC31, LARGE1, NWD1, SERINC5, ZCCHC7, ATXN7, KLB, CCDC106, STXBP1, TRERF1, TBC1D9, COL8A1, GALNT2, TPD52, CD84, KATNIP, BANK1, TGFBR2, ANKRD33B, PTPRJ, KCNV2, ATP13A3, CRYL1, FCRLA, ASAP1, TNNI1, LHFPL6, ANKDD1A, IRF8, CD27, MYH11, DDX54, ORAI2, NOX5, LILRA2, RCSD1, TSPAN9, HVCN1, CPNE3, RABGAP1L, UBE2T, MYEOV, FMN1, TNPO3, CMTM5, KAT6B, FAN1, SLC6A16, ARHGEF7, PPP1R16B, MS4A1, QTGAL, GAS7, GAB2, SPMIP3, SLC44A4, PTAFR, RRP12, FOXN3, SAG, CCR6, SMAP1, AUTS2, SEC63, FADS3, ATP5MGL, ZNF385A, SLC9A9, CCDC191, MGLL, FAM3C, SSH1, GCK, SAP30BP, SNX30, GP9, SLC24A3, MAML2, NT5C, GIMAP8, TSPAN17, TMEM116, NPR1, FAM193A, AP4S1, ADAM28, KCNJ6, TMEFF2, DGKD, RAB3B, PPARA, AMPD2, IL1R2, KLHL14, SFXN5, TLR9, ADARB2, STK35, MYH9, INPP5J, NR1H3, TRAPPC9, TBC1D14, AGBL4, TRIO, ARHGAP17, SH2D4B

Column: 13148_2023_1462_MOESM5_ESM.xlsx-G_DNAm_on_Gene-Unnamed_19; 13148_2023_1462_MOESM5_ESM.xlsx-G_DNAm_on_Gene-Unnamed_22
Genes (214): NSMCE1, DPYSL2, DDX54, BFAR, BICD1, CNR1, ZMIZ1, ARHGEF7, KLC1, CGNL1, LAMA3, MBD2, BANP, GRAP2, FAM107B, DDX60L, TRAPPC9, ZNF608, NR1H3, SFSWAP, SSH1, SOX13, WDR25, TRIO, PIK3AP1, ATP2C1, MAP4K2, ARHGAP17, LEKR1, RHBDD1, SHMT2, CDKAL1, GXYLT2, CMTM7, MGMT, ORAI2, RNF41, HDAC4, MACROD2, RBMS3, SPMIP3, ALOX5, NSF, SYNE3, FBXO32, ANKDD1A, SEMA5B, ALOX5AP, EFTUD2, SUPT3H, MAPK1, ATF7, PLCH1, FAM193A, PITPNC1, IFT81, ACVR1, TGFB1I1, TNKS, BRF1, PTAFR, MVB12B, SH2D4B, PPFIBP1, QTGAL, KCNQ4, RNF144A, AP4S1, SIT1, HIPK2, ZNF292, CCDC146, ZCCHC7, TMEM116, ZNF721, NAV2, SLC24A3, LY86, FOXN3, FADS3, AUTS2, SMPD4, PARP1, KLHL14, GIMAP8, HLA-DOB, TRAPPC12, ABL1, GSDME, SAP30BP, ZNF385A, GUK1, RNASEH2B, IVD, FHAD1, QRSL1, CD27, SLC6A16, RAPGEF1, CCDC191, SMARCA4, PKD1L1, CARS2, STK35, MTSS1, CCDC88C, FRMD4A, RAB30, EFR3B, TSPAN9, C1orf21, RERE, PPP2R5C, OAS2, TMED7-TICAM2, PHACTR4, GAS7, LPP, LILRB4, PTPRJ, ASAP1, MX1, TECPR1, MAP3K7CL, CARD11, GAB1, ARHGAP27, CD180, EIPR1, NPR1, MYO5A, AKNA, ITPKB, PKIG, PRDM11, KCNMB3, CRTC1, HVCN1, CLIP1, MAP2K5, MYH9, PPP1R16B, ADARB2, BCDIN3D, PPP3CC, CD81, SMAD1, MPRIP, SLC36A2, GNG7, INPP5A, DTNB, CCDC12, GRK3, SEC63, DGKD, TBC1D22A, FAN1, LDB1, ZNF691, TNPO3, FAM3C, CFAP299, TPD52, PRDM15, MTHFD1L, HBP1, ANAPC10, ACSL6, KAT6B, ZNF74, ADAM28, RRP12, SRPK2, NT5C, LIMK1, SPMIP7, SMAP1, AHI1, OGG1, GIGYF1, FGD2, SLC9A9, KLF12, TNS3, FLT3, PITPNM2, UBASH3B, CCR6, CTNNBL1, SIPA1L3, DNTT, FSD2, SFXN5, BFSP2, IRF8, RGS6, CCDC106, LARGE1, MYBPC1, FCER2, VPREB3, TRERF1, ANKRD33B, SPTBN1, ZHX2, FCRLA, SNX30, KIF24, CD84, MICAL3, ARL3, TRIM26, NDEL1

Column: 13148_2023_1462_MOESM5_ESM.xlsx-H_Gene_on_disease_course-Unnamed_7
Genes (9): RERE, MVB12B, AUTS2, LIMK1, GXYLT2, C1orf21, IFT81, PARP1, FOXN3

Column: 13148_2023_1462_MOESM5_ESM.xlsx-I_Neutrophil_DNAm_sites-Unnamed_9
Genes (101): EP400, KIF19, GALM, TFDP1, CREBRF, INPP4B, MECOM, RASGEF1A, TLCD3A, MAPRE2, FBXO31, CIMIP2C, RBM25, MACF1, IKBKE, ARHGAP26, ART4, CCDC85C, ANO6, IQCB1, PGM3, HK3, PRKDC, ZNF398, SGK1, TRIM65, XYLT1, TYSND1, COL23A1, PDE8A, GSK3B, ABO, C2CD2L, DIP2B, ATP5F1E, C2, FDX1, FOXK1, MEF2C, MYH11, USP36, PLEKHB1, CTHRC1, MKLN1, GSDMD, KIR2DS4, UIMC1, WDR4, TRIM27, TNFSF10, NRF1, NDUFA10, TMCC1, USP5, GOLGA3, CFAP61, BAZ2B, SLC6A19, EXOC4, TRIM32, PLCE1, TET3, GNA12, SLC4A5, ITGA1, SPPL2B, PPP2R3A, POTED, MEDAG, GPR137B, DDX10, TAF7, BCAP29, MPP7, ZNF354B, MORC2, OPN3, QPCT, OSBPL3, PPP4R3B, NSMAF, PCNX2, GEMIN8, LIPA, PPARA, FOXJ3, BANP, MAEA, HPS6, TEX2, RALGAPB, WDR36, TRIM26, SLITRK6, RRP9, CFAP206, MRPL3, PRDM16, NEMF, NKRF, PEX12
